Paper: PMC12376547
Source: Rummagene, which extracts columns of genes from supplementary tables. Genes are given as human symbols even where the study used another organism, and not in the table's order.

Column: ADVS-12-e00461-s001.pdf-9-ROAA
Genes (22): APOB ARL3 DDX24 EMD GNPTAB GRIK5 HMMR HOATZ IL6R LASP1 MTCL2 MYH16 MYO1H NAV1 PIDD1 PRDX6 SBNO1 SCN5A SMG1 TMC1 TRIM21 URGCP

Column: ADVS-12-e00461-s001.pdf-10-AFAM
Genes (22): ALLC ASPM BBIP1 CCDC88C DRC11 EXT1 HPS6 HTT JAK1 KEAP1 KRT85 MCM6 MITD1 MORC1 MYH7 N4BP2 PUS1 RXRA SYNM TCAF1 TLL1 VIPR2
